Gene lists read by software from the paper's tables and supplementary files (Rummagene). Names were converted to human gene symbols, whatever the organism studied; row order is not kept.

Genes (13): PTS, OCA2, PDGFC, RB1, MREG, NTRK1, GGT1, EDAR, MGRN1, ADAMTS20, GNPAT, VSX2, ATOX1
Column: pnas.2200421119.sd01.xlsx-Tab_2-Unnamed_1

Genes (1137): KLF13, PLCXD1, GPRIN3, CEP162, CERS4, PRIM1, AXL, PCSK2, MPPED2, SPTB, GAS7, VWF, TK1, MYH10, DMGDH, MIA2, MOB3B, UNC80, ARMH4, SERPIND1, SGTB, ROBO4, IDH2, SSX2B, CRIM1, CBR1, ITGB4, CYP1B1, CWC22, FANCA, FLRT1, AGMO, OAT, SPC25, HEY2, KSR2, KIF26B, SERP1, AREG, LRRC20, GALNT5, IFITM1, VEGFC, FYB1, COL13A1, DNAAF3, SLC25A42, GAMT, TMT1A, DEPP1, KLHL13, DDIT4, MARCHF4, ZNF804A, IL13RA2, BTG1, PTGS1, GALNT11, RAET1E, FCHO1, LIMS2, BMP2, FAH, MED10, CHAF1B, KLF5, CLGN, SLC30A1, KIAA1755, CRYL1, MYO5C, CCHCR1, BCAS3, SLC7A5, ALDOC, NUCB1, HIC1, TMEM63C, LPCAT4, FOSL1, TET3, GPI, FOXL1, PRPH, MB21D2, C1QL4, SERPINA5, SNTA1, DISC1, EYA1, TLL2, HTRA3, RAD54L, ANK1, RASSF2, MYPN, MGLL, PLEKHS1, ZDHHC12, BMP4, SESN3, PPP2R5D, HSPA2, WTIP, SLC30A2, SCN9A, CTSA, ENTREP2, NUSAP1, NT5DC1, GAP43, TTC4, IFIT2, MARCKSL1, SEPTIN6, SPTBN5, VSIG2, PRDM5, KCNMB4, GOLGA6L10, MARK3, ATAD2B, MTURN, MEF2C, EGR2, PDE7B, SELL, PADI3, HSPA6, ABCC6, SH2D2A, ERN1, TENT5C, CCDC136, TBX3, KRT15, PDGFRL, PAK3, KDM6B, QRICH2, IL1R1, CNIH2, LRAT, PKMYT1, SGMS2, TYMS, NPPC, ANXA9, SYNJ2, TSLP, OSBP2, CCN3, UAP1L1, ADAMTSL5, ORC1, KANK3, CDC45, OAS1, PAGE1, RBM24, HECW2, PCDHA2, ME3, CRLF1, MXD3, SHMT1, SPN, ZFPM2, PASK, SPINT1, GAGE2A, IL11, CEACAM19, RDM1, FAM124A, BTN3A2, SEPTIN3, RGS9, HTRA1, PPTC7, TMIE, C11orf96, GPSM3, ATP10B, CEACAM1, CHN1, DHFR, SORBS1, FADS3, DNAJB9, FZD1, CCNJL, C1orf116, ATP1B2, EGR3, KCNH1, MYH15, PDE4D, OAS2, NCAPH, LOC107983987, NRGN, BNC1, PPP2R2B, NR1I3, PARD6G, MICAL2, MYEOV, OGT, CYP27B1, NFIL3, LTA4H, SLC12A8, DLC1, HFE, E2F8, NPIPA7, NR4A1, PEAR1, ROR2, LRRC49, MAN1C1, SYT7, MISP, LIMCH1, ADRA1D, LDLRAD4, VASH2, PARM1, SLC35F3, MAP1A, PSRC1, IL18R1, SLITRK3, C16orf86, SREK1, LEMD1, ADARB1, AKR1C2, FAM81A, CARD10, ACTBL2, PDE1C, HSPA1A, TGFBR3, NPIPB8, PDE5A, GAS2L1, TMTC2, TESK2, EMID1, NHLH1, AKR1C3, SYT3, ZBTB21, FRAS1, PLD2, MAL2, LARGE2, ACP3, PDZRN3, GPRC5A, NELL2, C1QL1, GLMP, KIF24, GLIS2, S100A1, KCNK3, ENOX1, AHNAK2, CNP, FGF12, CEP131, ARHGEF6, OLFML3, SNAI2, SACK1D, OSCAR, NEK2, KLK2, GPC5, MATN2, KREMEN2, PFKFB3, DUSP8, TIMP2, SLC25A10, RNF122, RECQL4, PLA2G4A, ABCB4, CTHRC1, CCDC121, PPP1R1B, ANKRD1, FAM111B, ESRP2, CYP39A1, TRIO, CACNG7, JCAD, RUNX1T1, RNF152, WNT9A, SH3GL2, TUBB4A, FAM20C, SLFN13, CSF2RA, TMEM14A, CGREF1, KRT80, FAT3, FAM135A, ASF1B, ACADS, SERPINA1, SH3BP4, SYTL1, OAS3, RAP1GAP2, MRO, STAC, LRRC17, METTL6, SPARC, SMOC1, PRKAR2B, S100A2, DLGAP5, TMOD2, ARHGAP9, NKX2-2, TMCC3, HSD3B7, PLCD1, SLITRK2, RAG1, CCNE2, CCDC80, RAB3A, PELI3, APOBEC3B, MPP1, SCN1B, FST, IFIT1, BTBD10, OR8G5, ZNF385C, GABRG1, TRPM8, PITPNM3, NTM, EGF, TMC7, GALNT14, LMTK3, NRM, METRNL, TRIM6, NRN1, OR51B5, IGBP1, HMX3, PCLAF, TMEM156, PCDHB5, EPHB1, CRY1, FOXC2, ZNF385A, FBLN5, MUC5B, CPAMD8, MUC15, SLC2A12, POTEF, TRIL, ATP7B, GCA, FLNB, GNG7, ASAP2, CDC42EP2, FAXDC2, ADGRF1, UPP1, DRC10, DMBT1, ENPP1, PTTG1, ABCB1, MFNG, S100B, IGSF9B, TCF7L1, HS3ST3A1, ZBED11, NFASC, HS3ST3B1, TECR, HAPLN3, DBI, PODXL2, LIF, IFITM2, SH3RF3, PANX2, PDGFA, GATM, PRUNE2, PLCXD2, SLC6A6, EPHB2, BCL2L1, ZNF202, CCNA1, OTX1, MERTK, LGALS7B, SULF1, TOP2A, OGDHL, BMAL1, SLC7A8, FLT1, NUDT4, SLC38A3, LINGO1, CFAP184, WNT7B, PLP1, SLC26A4, KLHDC7B, MAP3K14, MN1, NIBAN1, TCF19, CADM3, PTGDR2, PTHLH, ARC, PLAC8, GNG4, ODAD3, ART3, THBS1, KCNG1, SYNE2, GBP2, MGST3, S1PR3, SLC22A15, FMNL1, KDELR3, AFF3, MTHFD1L, TTYH2, KIF15, NYNRIN, SCAND3, VWA5A, PABPC1L, MAFF, TCEA1, SLC37A4, MAPT, UBA7, TPST2, DNASE2, GSDMD, LRP4, SPANXA1, EIF1B, MAN1A1, SDK1, COL6A3, SALL1, TRIM8, MXD1, MXD4, DYNC1I1, CALR, CCNG1, INSRR, AKNA, MCL1, SPR, ARSL, MCUB, ZFP28, VIM, GLA, IL20RB, SERPINE1, DOCK10, SESN2, HOXB13, GLS, FBLL1, KRT7, TRIB3, DNAH11, RNF180, HSPA12A, E2F1, ADAM23, AP3S1, INPP1, AP1M2, ADGRE1, FBXO16, HLA-DQA2, DMRT2, SYT1, C5orf58, LGALS7, SCD5, KREMEN1, TJP1, DGKI, SPRR2D, VCX3B, ACSM3, ABCA7, ULK2, NCALD, CCNB2, LRRK2, LARP6, MIDN, DOK6, TMEM229B, SH2D5, MYH1, TES, LIAT1, H3-3B, GAREM1, DNAH9, TMEM154, SULT2B1, SMOX, TMEM88, HOXB8, ARHGEF4, TSPAN2, SSX2, NUDT4B, ACACB, NIFK, SRGAP1, GALK1, GJA5, PNPLA6, COXFA4L2, CUBN, C1GALT1, SMIM34, APOL1, POLR3C, KCNJ18, CENPI, UBE2T, FOXF2, KIF20A, IL1B, STC2, KLHL21, SPP1, CREB3L4, YPEL3, PARP9, EPHA2, HLA-DOA, SHC3, SUMO2, ADAMTS4, TNS3, SLC14A1, ITGB3, SYNM, MKI67, SMYD3, PDGFD, FBXL16, NCAPD2, FAM167A, TMEM178B, ADCYAP1, PCDH18, OPN1SW, TTYH1, PTPN21, ARRB1, TMEM158, UFM1, UGT8, GSN, GINS4, LAMA1, FHIT, CLEC2D, HOXA5, TENM2, ATG16L2, SLC3A2, ZNF699, ABI3BP, FABP5, EPHX1, EMP1, ARL14EPL, ARHGEF2, AOC3, FANK1, SMO, S100P, RTN4RL2, MCM4, THEM6, BEST1, SCRN2, PCOLCE2, HSBP1, CCDC74A, KLF7, RNF150, SULT1A1, COL5A3, CDC25C, TCN1, MAMDC2, NOX4, NHSL2, SNPH, FABP7, CHRFAM7A, MRPL23, CDKN2C, MAP3K6, B4GAT1, CRISPLD1, CTSV, ARPP21, STON2, FAM24B, CLDN15, KLF3, ABAT, POLD1, HEXB, LRP3, OCA2, CPVL, POLE2, LURAP1L, RAB26, LYZ, PCDH7, L3MBTL4, PADI2, ST8SIA5, ERCC6L, SPATA33, NPIPA8, MIOX, C20orf204, C1orf21, GCAT, CENPA, HOGA1, HMGN3, TBCD, ADAMTS17, TMC1, SDC4, CDT1, MAP1LC3B, PBXIP1, DOC2A, TIMELESS, PAWR, LDLR, KPNA4, CCND3, GPR39, MOXD1, SHANK3, SUCLG2, OBSL1, ANO3, KRT16, AKR1B1, NDUFB10, GOT1, CMBL, NUPR1, PCDH12, AMOTL2, KYAT1, LGALS3BP, KHK, CHST11, PPP1R15A, SLC1A3, CLDN1, NREP, FIBCD1, LZTS1, UBE2QL1, PLCH1, PREX1, IL17RD, IL6, TSPAN14, SLC16A10, NPIPB6, CDC42EP1, SNAP25, PGAP4, EFNB2, RCN3, TAL1, TREH, PPP1R14B, CEBPD, SERPINA3, IL24, PCDH1, TMT1B, ASB9, CMTR2, MOK, L1CAM, PDK3, NUDT18, SLC26A2, FAT1, BOC, CPEB1, ZNF704, LPAR1, KRT79, SLC22A17, PDZD7, GM2A, GJB3, KCNH8, GDA, CPN1, GYS1, SPX, ASIC4, MYH14, NCR3LG1, THAP8, HRCT1, ZMYND10, AKR1C1, CFAP251, TMPRSS3, RHBDL3, PCDH9, IER2, ENDOD1, HES4, PTPRH, FCGR2A, ADGRG5, ZNF550, EFR3B, NHS, DIRAS1, TSPAN19, CELSR2, PXYLP1, HADH, SHCBP1, ATP2C2, LOXL4, GPRC5B, FGF1, EEPD1, CCNB1, ABHD3, VCX, SLC47A1, CCNE1, PRDX1, AMMECR1, BGN, CCNJ, LDHC, LRFN1, NKD2, LRRC45, TYRO3, CALB2, CPM, MEOX2, GRB7, RGS7, ADRA1B, NDRG2, AMDHD2, ADM2, DRC4, PAX8, TBC1D10A, SSUH2, KDR, CIMIP2C, ATP6V0E2, BCL2L11, GPX3, SHISA2, PDK4, NPIPA5, CSGALNACT1, PGF, SPAG5, USP43, NUAK2, PCYOX1L, AOC2, STMN1, BAMBI, UGT2B7, MPP7, PDIA4, TMEM255A, CACNA1C, LMNB1, CITED2, IER5, SLC5A4, DCHS2, SCARA5, TBC1D8B, SLC18A1, UGCG, INHBE, WNT10B, HSPB1, GRIP2, CFAP43, ZFP42, ELL2, REEP1, KCNAB2, ANGPT4, LLGL2, JOSD1, SYT17, RBM47, CAMLG, ATXN3L, SNAPC1, HRH1, KRT9, CHST12, SPON2, S1PR5, C14orf132, PIR, BTN3A3, DLX6, ZWINT, LAMP3, NEMP2, TRIB2, CDCA3, ANXA6, GNAZ, MST1R, RIOK3, LOC112694756, DPYSL5, ALAD, ADAM11, NTSR1, SRGN, PRIMA1, RASL11A, PTPDC1, MPP2, CHI3L2, PKIA, KLF11, SHPK, MED25, ADRB2, MMP15, SGK3, HECW1, RAPH1, MGAT4A, ACP5, BEX2, ACAT2, PCDHA7, IGFBP3, CLSPN, MARCHF2, GLI1, NEDD4L, COL12A1, ARHGAP29, ACE, KBTBD8, PER2, PRKACB, FKBP7, VSIR, ROPN1, RFTN2, PCSK6, ALK, FCRLA, C3AR1, ST8SIA1, STXBP6, TBX2, AJUBA, TMEM266, RCAN2, GADD45A, GALNT12, ATP6V0A2, BCHE, CLCF1, SCEL, PRELP, CEP112, TPD52L1, VAX1, IGFBP5, PDE2A, RHPN2, ADAM22, SDC3, LIG1, SNX24, ARHGAP31, FRMPD4, ANKRD45, MAF, KCNN1, PROM2, ACAA1, SPECC1, ACSF2, DNA2, SLC16A3, EVA1A, HOXD10, LAT2, TNFRSF12A, CRELD2, SLC66A3, REM1, RAET1L, RUNX1, DEPDC7, KRT86, GPR37, SLC30A3, ARNT2, DEPTOR, CMPK2, MARCHF10, DPP4, TIE1, RAB3D, PLCG2, NBEAL2, MAGED1, GPC4, NFATC2, AQP1, PLK1, CYP2J2, ADAMTS1, HIBCH, SFN, MYO7B, ANK3, SCARA3, FOXN2, EYS, LPAR6, ZNF558, CDKN2A, MLH3, CITED1, CATSPERG, PTX3, ETS1, TMEM220, RP9, ARID3B, HOXA13, MYBL2, CENPH, SRD5A3, ADSS1, HAUS7, GALNT18, P3H3, TRIML2, S1PR1, COL14A1, H4C8, PDZD9, TFAP2B, MNS1, SH3PXD2A, MAP2K6, SPRED3, GRAP2, TPST1, DSN1, FAM50B, CCNF, SMG1, TRAPPC6B, ADA, EXOC3L2, INSYN2B, GRAMD2B, PRRT2, STEAP3, CLIP3, CYTH3, MLPH, NDRG4, LRRC15, CFAP73, CHIC2, STAP2, PCYOX1, IFI6, PALM3, MBLAC1, EPHX2, CNFN, AZGP1, NXN, S100A16, E2F2, RRM2, CXADR, SERPINB8, CPEB4, TCTN2, FLI1, NEDD4, ZBTB49, B3GALT5, ATP8B3, CRMP1, HLA-DQB1, COMTD1, RASAL2, CACNB1, SAMD15, CSPG5, XDH, MANEA, IFI44L, CDK18, TLE6, PTN, IRS1, RPF2, PRMT3, NKD1, RAPGEF4, TUBB, IFITM10, JAG1, OLFML2B, SPRY1, AJAP1, ADAMTSL3, SHROOM3, C21orf58, KRT81, FCGR2B, VEGFA, GINS2, MAFK, KLHDC8A, DIXDC1, ATRNL1, BDNF, NPC2, CCDC74B, CLDN23, TP73, TMEM100, SALL2, ITGB5, DBNDD1, CNPY4, DNM3, TMCC2, PTPRN, SOX2, IQCN, CBR3, DNER, FAM86B2, APOE, CENPU, FILIP1, NRP1, PCDHB10, NDRG3, RBCK1, POU2F2, VIPR1, HSPA1B, GJC2, ITPRIP, FSTL3, ODC1, PRKAB2, MACF1, NTRK1, ESM1, FGFBP2, MEST, PPFIA4
Column: pnas.2200421119.sd01.xlsx-Tab_4-Tab_4_The_differentially_expressed_genes_under_normal_condition_and_UVB_induction

Genes (68): DTNA, OSCAR, TMEM178B, JDP2, UGT2B7, FBXL7, SSX2B, SPOCD1, ABTB3, OR51B4, RNF180, SSX2, TSLP, CDH8, PGM5, ACSL5, IL18R1, FAM50B, FLI1, DNAH2, KRT81, CADPS2, STON2, TMEM154, GOLGA7B, L3MBTL4, MME, CDH10, EXOC3L2, SPANXA2, CTNND2, CDH13, INHBE, MYO7B, C6orf141, ASTN1, IFITM2, BDNF, ABCA1, CSMD1, NTM, SSX4B, ITGB4, EPB41L3, TMEM156, GAGE2A, SPANXD, TMEM71, PKP2, TBX2, ZFP42, CELF2, SH3GL2, TIE1, KLF4, PCDH7, BCL11A, MRGPRX3, KCNJ8, SPANXA1, BMP2, FRAS1, SMOC1, PDGFB, NMUR2, EYA1, SLC22A15, VCX3B
Column: pnas.2200421119.sd01.xlsx-Tab_4-Unnamed_1

Genes (68): CASP3, RAB27A, HELLS, ARCN1, SHROOM2, NF1, FREM2, MBTPS1, ERCC2, ATOX1, CITED1, S1PR2, JMJD6, HPS1, FZD4, FOXD3, RAB38, ATP7B, NOTCH1, BMPR1A, PDPK1, MYO7A, SMCHD1, SOX2, MED1, TUB, BCL2, POLG, PDGFC, SNAI2, ADAM17, MREG, SMARCA5, FIG4, OCA2, BRCA1, AP3D1, SLC31A1, L1CAM, GAS1, GATA3, EDNRB, OAT, UNC119, SFXN1, FKBP8, ACD, RB1, MITF, ITGB1, PTS, DTNBP1, VLDLR, HPS6, GPR161, PAX3, PCBD1, SOX10, DPH1, MYC, SUFU, SLC7A11, MLPH, RECQL4, GLI3, NTRK1, ZBTB17, TIMP3
Column: pnas.2200421119.sd01.xlsx-Tabl_6-Tab_6_Overlap_of_the_differentially_expressed_pigmentation_genes_between_TT_CT_vs_CC_cell_lines_under_UVB_induction

Paper: PMC9552612
